Paper: PMC10519549
Gene lists read by software from the paper's tables and supplementary files (Rummagene). Names were converted to human gene symbols, whatever the organism studied; row order is not kept.

Column: medi-102-e35253.nxml--Gene_target
Caption: out by adopting AutoDockTools 1.5.7 software. The corresponding docking scores are shown in Table **3**  Molecular docking results of PI target and core active components treated with Jiaotai PillsQuercetinIL-6HIF1AIL1BFOSIL-10HSP90AA1CREB1
Genes (7): CREB1 IL10 HIF1A HSP90AA1 FOS IL1B IL6
